Paper: PMC6107967 (part 1 of 3)
Gene lists read by software from the paper's tables and supplementary files (Rummagene). Names were converted to human gene symbols, whatever the organism studied; row order is not kept.

Column: 12864_2018_5016_MOESM1_ESM.xlsx-Table-S1a_enhancers_in_K562_GRO-associated_gene-50Kb; 12864_2018_5016_MOESM1_ESM.xlsx-Table-S1e_enhancers_in_K562_PRO-associated_gene-50kb
Caption: NRSA was first applied to public K562 and GM**1**  Table S1. Identified enhancers using K562 GRO-seq (S1a), GM12878 GRO-seq (S1b), two replicates of U2OS GRO-seq (GSM1634453 (S1c) & GSM1634455 (S1d)), and K562 PRO-seq (S1e). (XLSX 1158 kb)
Genes (600): MYH9, VCL, SLC9A1, EPAS1, HPF1, SLCO2B1, ZC3H12A, ATIC, AGPAT2, TOP3B, LEMD2, FBRSL1, SEPHS1, WSCD2, HIVEP1, SPN, SMAD6, RPL22L1, ST3GAL5, RRAS2, ACADM, SAXO6, BNIP3, FICD, FAM89A, SP8, ASB8, CSRP1, ACAP2, SMUG1, SEMA4B, DUSP5, PTPN12, TMEM123, FOSL2, RUFY1, HAPSTR1, IFNGR1, CBFA2T3, HNRNPLL, RPL32, STRBP, NT5C2, GOLIM4, EZR, FCGR2A, JDP2, DMBX1, FAM110A, QSOX2, CDKN2AIP, CTPS1, KIF2A, PFKP, NAP1L1, DCTD, RBBP7, ATL2, RHOH, SOCS3, EEIG2, IQGAP2, GPD2, CPD, MECP2, SCCPDH, NOPCHAP1, RTN4, FAM135A, CREB3L1, CHORDC1, SDSL, WAPL, BAHCC1, MGAT5, NLK, PTPN1, SKIC8, KIAA0232, ZNF518A, U2AF1, SCIN, RAB3GAP2, SHLD1, MAP3K8, RABL2A, ZEB2, SCAND3, GHITM, NR4A2, MTF2, PLK1, ACSF3, NFAT5, BCORL1, ICA1, GOLGA7, PUM1, PSAP, WASF2, EGLN3, SLC2A3, RHOB, ATP1B3, RIPK2, TMSB4X, FBXL14, SLC30A5, SLC19A1, RREB1, SMG1, BPTF, WASL, PGRMC1, UBC, ZSCAN12, TLK1, TMEM106A, EYA3, CRYBG2, LAMP2, ETV1, SNX16, PRF1, AKAP11, SOS1, TENT2, EEF1A1, SETMAR, CTR9, FAM3C, MEX3C, SEC63, CERS4, KCNG1, MAP3K2, ANKRD10, MCM3, LAT, TOMM20, ZNF280D, CDC16, ZNF213, HIBADH, EBNA1BP2, ELAVL1, ACVR1, MAP3K7, KLF6, IFT22, NEK2, C1GALT1, MORF4L1, LBR, MTCL1, SMYD5, CBLB, CHD6, CD33, CPZ, GNA13, DELE1, ZFP90, GYPC, RC3H1, CLN8, TMEM273, TBX18, CFAP161, PPP2R5A, USP40, CD55, TLCD4-RWDD3, WSB1, IL6ST, CROCC, AMOTL1, OTUD3, MID1IP1, FGF2, TET3, SLC25A13, INCENP, C20orf203, PPARGC1B, POP5, MITF, PURB, JARID2, ZNF184, SPMIP3, ATP2A2, RCN2, PALMD, LSM14A, PC, GATAD1, HMGA1, RNF24, PRKAR2B, PNRC1, TMEM158, ACTR10, RAB31, BEND7, CD70, EPCAM, THEM4, SSBP3, YY1, SLC25A4, FBXO28, PARD6B, LMNB1, ST8SIA6, HMGCS1, NUCB2, CAPRIN1, DNMT3A, AGFG1, NGDN, SLC6A6, FZD1, CCDC88A, PIM1, CPEB4, GCLC, FRG1, CDC42BPA, ZNF169, MRPL36, MPHOSPH8, RHOBTB3, MED13L, ID1, ARL4A, TBPL1, STMN1, CNOT11, CAPZA2, ADGRL1, DRC8, TRAM2, FTH1, ZNRF3, DYRK1A, FGF13, PTK2, MRPL33, PSMD14, MRPS22, MAGEF1, RHAG, LAPTM4A, RBMX, FOXJ2, COL6A3, BRD7, IRF2, FAM13B, ZNF217, CTNNA1, DHRS7B, CALM2, MAP3K10, EEIG1, THOC2, NRBF2, S100A11, LRBA, ACBD6, EXOC6, LCMT1, PAQR8, CCDC88C, MKRN1, POMP, CD83, FHL2, GLCCI1, FLNB, CCSAP, SOCS1, HEATR6, BMP2K, ATF7IP2, ARFGEF2, RNGTT, COX7C, MAP2K2, CST3, NEMP2, SFSWAP, APOL6, CTSB, PRSS16, SOSTDC1, ZNF675, KLF9, YWHAZ, EI24, BLTP1, U2SURP, ZMYND8, TPD52L2, SNAI1, PDIK1L, ITGB1, EML4, HMGXB4, MGST1, COP1, GMPR, MTRES1, IRF2BPL, TNFSF9, GOLGA5, EZH2, ELF2, MRPS6, ATOX1, RMI2, PPP2R2D, USP7, MAPK1IP1L, WDR1, EIF1, CXCL8, TOP1, RNF19B, CCNE1, DCAF4, GPCPD1, PCM1, PIK3R3, ETS2, LMO2, CKAP2L, AMN1, ZNF33B, NDUFB4, GOLGA4, USP47, NUP153, ALDH1A2, SLC35B4, ST6GAL1, HYCC1, HSD17B12, MACC1, ARL8B, SNX9, USP9X, MPRIP, NAF1, FXR1, CD47, TRIB2, PJA2, NENF, ATP2A3, NCOA3, HOXB2, SGPL1, LAPTM5, TM2D3, ANXA1, SLC25A37, NABP1, ATF3, GRAMD4, MAST3, NFIA, ARFGEF1, LPIN2, YBX3, MRTFA, TBC1D23, MYB, SLC30A1, ZNF343, TRNP1, NF1, DLK1, WEE1, MRPS18A, TSLIG3B, WDFY2, DNAJB6, MEX3B, ZFP36L1, CHKA, XPA, SSR3, YES1, HEY1, RYBP, CTSC, MEAK7, SLC39A10, EEF2K, PYCARD, MCM5, COL18A1, SEC22B, HES1, TOM1L1, CDC14A, HECTD1, SNN, PPP2R2A, ARHGAP12, SRPK2, ADAMTS14, BCAT1, ERMP1, NMU, IER5, STT3B, KIAA2013, CEP20, CNDP2, ASPH, H3-3A, EED, PPIE, CDYL, KRABD3, PPP2CA, DMTF1, TAB3, CEP162, NEBL, KDM8, AKIRIN2, COX10, TCN1, GPD1L, TCEAL9, ZNF311, ERO1B, LRP12, CHST2, IKZF1, CSF1, CITED4, RCOR3, ATP6AP2, PICALM, PTPRJ, ZNF496, CD69, ZNF395, ZNF200, ZNF736, MDM4, TRIM4, TMEM164, SLC38A2, RIPK1, PTP4A2, ARHGEF19, SMAD7, EIF5, BHLHE40, DET1, MOSPD1, ANKRD9, ETV3, SLC9A8, HSPA9, SSBP2, ZNF629, UBE2Q2, MGST3, BICRA, GNPDA1, PDZD8, NMT2, FNDC3A, KANSL1, PCTP, FASTKD4, HBS1L, ZNF641, TMEM144, ZNF800, MOB1B, HSD17B4, TGDS, PDCD2, BTN3A2, SLC6A19, KLHDC4, ICE1, PLAUR, PARP16, TMSB10, UBE2D2, USP12, RNF182, PBK, ELOVL5, CLIC4, PPP1R3B, NFKBIA, SETD4, TUBE1, TTC7B, NOTCH1, SEC61A1, ZNF248, MAP3K14, USP48, RHBDD2, EDARADD, EPHB6, TSC22D2, TSKU, KIZ, ARHGAP25, KIFC3, CACUL1, ZFP64, MED10, PICK1, FZD5, TAF1B, CDK1, AHCYL1, NTMT1, H2BC12, FGFR3, PTS, XIAP, GNA12, DDX3X, CLPX, MTPN, KAT2B, ATXN7L3B, SEC14L1, LHFPL2, HNRNPA3, ETV4, DNAJC1, SMOX, LCLAT1, RACGAP1, TM9SF2, PTPRC, TNIK, CA8, ZNF706, TNFAIP3, RPL3, PTMA, PLEKHM1, TRIM27, SPRY4, BUB1, PRKCB, ARK2N, CLEC11A, MOCS1, ASAP2, ARPC5, POGZ, METAP2, TENT5C, JADE2, AGPAT3, SGMS1, PRMT2IP, UBAC1, XPR1, CHD7, RBFOX2, LARP1, AGAP1, PMAIP1, HOMEZ, NEDD4L, ELOVL6, TCP11L2, BCL3, PTCH1, FBXO27, THAP1, VWA5A, HPCAL1, LCP1, NBPF3, AATF, ABCB7, SKA1, GALNT5, AKR1C1, DDI2, PLAU

Column: 12864_2018_5016_MOESM1_ESM.xlsx-Table-S1a_enhancers_in_K562_GRO-closest_gene; 12864_2018_5016_MOESM1_ESM.xlsx-Table-S1e_enhancers_in_K562_PRO-closest_gene
Genes (1573): HSPA9, ZNF518B, STARD3NL, TRPS1, PUM1, SLCO2B1, H6PD, HOMEZ, LRP12, UNC5CL, CAND1, ZBTB10, MAP3K1, CPZ, GSE1, PELI1, PTMA, MED31, KIF3C, QKI, BOD1, POMP, GPBP1, ESRRB, LHFPL2, SLC30A5, RNF20, GMPR, CBLB, N4BP1, MTCL1, PIKFYVE, SYVN1, DIAPH3, PRRG1, ZFPM2, ZNF267, LPIN3, TUBAL3, TENT5C, NEK6, FOXO3, PHTF2, LMBRD1, TPD52L2, PGRMC1, ZNF30, GALNT12, HNRNPD, SUMO2, PSMD14, ATP6V1G1, GNPAT, PPM1J, PFDN4, ALOX5, NF1, EXT2, HSD17B12, RPL32, DET1, SPRED2, GNPDA1, NUCB2, CMBL, TARBP1, NOTCH1, CUL3, CHSY1, PGRMC2, CPPED1, ST6GAL1, YIPF5, NCKAP1L, ZNF800, VAMP4, USP2, KIAA0232, FBRSL1, BEX4, TET1, ELAPOR2, ID3, TAB2, PTPRS, ATIC, UBAC1, EPC1, TBL1X, HOXB2, MCM5, LIG4, HDHD5, HIVEP1, CAT, WSB1, MBNL1, CBFA2T3, ZNF2, ZBED11, CLEC11A, MOB3B, ATP6AP2, PRPS1, INTS10, PRF1, NGDN, CENPF, TLK1, UBE2D2, PRMT2IP, PANK1, GYPC, SMOX, MZT2A, SMAD7, TMEM273, SLC6A19, EXTL2, BACH1, SLC35C1, MAP1S, ZC3H12A, METAP2, PRRC2C, TXNL1, PBK, BICRAL, PTPN12, NICN1, ZNF32, ING3, EXOC3L4, OSBP, CDK1, TK2, NOPCHAP1, ECHDC3, KIFC3, FAR1, RDH10, PCM1, CETN3, FOSL2, TCEAL9, RNF7, PANX1, ACTR2, PPP4R2, SEPTIN8, MELK, TOB1, HES1, MAP3K2, DNAJA2, TOR1B, WASL, SMAD3, PURA, SAMSN1, TXNL4B, FOXN2, TUBA1C, NMU, LSG1, KPNA2, EIF2S2, PITPNB, ZDHHC7, RAB3GAP2, SCAND3, EIF2S1, ZFP90, ATF3, NGRN, PHKA2, STRBP, GCLC, BTG3, RCOR3, HLA-E, AP3D1, ELF3, KRT18, ATP1B3, STMN1, ACTR10, RPS6KA3, LYZ, ANKRD9, H3-3A, STK11IP, ACVR1, SEPTIN5, ZSCAN12, TRANK1, CLIP2, LCP1, LBR, ALOX12, PGM2, ACAP2, EIF4E, HIBADH, RNF19A, CCNL1, TMEM18, CD70, IFNGR1, CHCHD4, ERICH4, ZBTB35, KIAA2013, ALDH1A1, ZNF92, NAF1, SLC7A11, ID2, TNIK, CALM1, SLC2A13, MED13, PPP1R9B, KAT2B, PDHX, TBC1D15, EI24, HILPDA, SMAD6, DNAJC1, RHBDD2, TNPO1, RRAS2, PPP2R2D, WDR1, ATP9B, SERBP1, CPEB2, EIF2AK1, IFNAR2, SRFBP1, SLC16A1, TRIP13, MAP3K10, NOTUM, EIF4B, YIPF6, CDC27, GNRH1, CHORDC1, CNOT11, ANKRD46, ZNF429, LYRM9, SNX18, NRROS, AHCYL1, HSPA13, MYEOV, SLC11A2, GDPD5, CDC42BPA, PC, CKS2, NAMPT, ZNF100, SLC25A24, N4BP3, PAQR8, HNRNPU, PVR, PRNP, PEF1, CENPC, SP6, FOXJ2, PDE4DIP, OPA1, SSR3, FZD2, SRSF2, BHLHE40, WDR75, MAP3K14, MRPS18A, SPN, TSPYL2, TNFAIP3, GABRE, RMI2, TMEM98, IFT22, GNL3L, PPIE, THOC7, STING1, NDUFB4, MBNL2, KLF15, USP9X, ERRFI1, UXT, PTPN1, RAP2B, EPG5, BPTF, DUSP5, EIF2AK3, ASB13, COL18A1, NFAT5, ATL2, HSF2, TMX3, PALMD, RHOB, CTSB, CFAP298, FAAP20, COMMD6, LRRC8D, ABCA8, SCRT2, NUFIP1, CDKAL1, PLK1, C20orf203, PRKAR2B, PPP1R3G, RGS10, CTPS1, PTPN11, EEF1A1, CHIC2, ZNF184, PTK2, COL6A3, ECI2, CCNE1, GCNT2, TRIM24, DELE1, RBM19, PTGFRN, NUDT12, HTATSF1, AMN1, MPHOSPH8, SPMIP4, FTH1, PIK3R1, RPL3, ZNF217, NCK2, NAA25, PSME4, ABCB7, YJU2B, C1GALT1, FOXL2, SUCO, PNPT1, MISO1, ZNF518A, MAP2K3, DLK1, SEC14L1, ZNF579, CLN5, ACTR3B, FXR1, ASAP2, SH3GLB1, SETD3, RIC1, MACC1, MRM1, STAT2, ODR4, ITGAV, SAXO6, TTC5, ASCC3, POC1B, USP22, CABLES2, MID1IP1, GALM, CYLD, FURIN, SLBP, UBE3A, CRADD, SNX16, CUX1, ZFP62, DROSHA, AKIRIN2, CTNNA1, SP8, EIF4A2, ARK2N, XPO1, RIPOR1, TMSB10, P2RX4, MICU2, MGST3, IRS2, SLC40A1, UPF2, HACE1, ANXA1, GLUD2, GBE1, THAP1, FLYWCH2, POT1, PRDM1, STT3B, AKAP11, BMP2K, SPTA1, TSKU, DMBX1, SSBP3, PJA2, NAPG, SMG1, FCGR3A, NFKBIA, RHOBTB3, LMO2, RBBP7, ANKRD10, CD22, USP31, ETV1, EED, TERF1, IPO8, EXO1, MOB1B, EBNA1BP2, FUNDC1, TRAM2, SOSTDC1, TBC1D2B, PRSS16, SGPL1, IER5L, ACTB, HEMGN, SYCE1L, VRK1, ITGB1, NT5C2, YWHAE, MYL12B, ACBD6, PTPN2, MCM3, RHAG, SLC61A1, EXOC2, MAPK8, GALNT11, CNBP, SLC9A1, ACADM, CHD1L, PRRC2B, KAT5, CCSAP, ZNF706, ARHGAP25, UBR3, EZH2, TCF3, POMZP3, MBOAT1, NTMT1, DNM1L, PPM1A, NFYB, CCDC71L, STEAP1B, ZNF280D, MEAK7, TDRD3, UTP11, HYCC1, SPMIP3, HDAC11, MDM4, B3GNT2, TYW1B, HAND2, MAN1A1, TCN1, MANEA, COP1, KLF6, XK, TENM1, SLC39A10, APIP, ABRAXAS1, AATF, NFKBIZ, SETD4, USP3, E2F3, SELENOW, DCAF4, CEP83, SPOPL, TNFRSF1A, UBC, DHX36, CD84, MAX, SLC35A5, HSPA4L, RPS6KA4, TEX15, ARPC5, CEP20, DHRS2, NRBF2, MAGEA1, TM2D3, ARL2BP, BDP1, ERCC3, PIK3CB, STARD8, AFG2A, CEACAM18, QSOX2, LRRC40, RREB1, ETS2, ARID1A, RBFOX2, AMFR, PPP1R3B, RBBP8, ERCC4, ZBTB44, SEPHS1, AMOTL1, FOXG1, SNAPC3, MEX3C, ZSWIM6, TMEM106A, FAM91A1, MPRIP, RABL2A, TGIF1, SEC22B, MYLIP, PDIK1L, ACSF3, XTBD1, MAGEF1, FGFR3, MED14, ZNF200, NLK, SMARCC1, PABIR2, GOLGA4, CYTH1, SPTSSA, SMYD5, GHITM, RACGAP1, PSAP, FAF1, ECT2, ZMAT3, DORIP1, LONRF3, RPL37A, CHRAC1, LAPTM4A, PLAUR, TAF1A, ATP11B, MMADHC, SERPINH1, NCAM2, FAM204A, AP2S1, FOXK1, BBS10, NABP1, TNFAIP2, ICE1, CDC14A, DAPK1, IER5, ANTXR2, CEMIP2, PGBD2, COA7, TMEM64, TMEM44, BBS7, COPS9, NMD3, EIF1, SKIC8, PREP, DUS3L, CAPRIN1, MYB, ST3GAL1, LRFN1, FN1, NEK2, ZNF736, PICALM, TENT4A, RRN3, PHGDH, C4orf33, IGF2BP1, C7orf25, SLC25A33, KRR1, PITX1, DCAF4L2, GALNT7, SNRPF, WNK1, WDFY3, ZFP36L1, SEC61A1, FGF2, TTC32, EEIG1, PTPRC, TMEM123, SMIM3, ORAI1, LITAF, DYRK1A, PYCARD, ELOVL6, MCU, CDC16, TBX18, TMEM94, YY1, NICOL1, SH3BGR, CD47, PRKCB, FAT1, CPEB4, DMTF1, RNF157, GOLIM4, TBPL1, SENP7, TRIM4, MED13L, PBX2, LRBA, PDCD10, EGLN3, DUSP1, WDR44, SNX5, RNF24, PPP2R5A, RAD23B, PTCH1, CDC42BPB, INSIG2, FBXO33, ATP2A2, KCTD13, METTL4, FOXJ3, ZC3H14, NR2F2, LEMD3, SMUG1, MSANTD4, ADGRD1, SLC29A1, ZWILCH, HPS4, APOOL, CITED2, DCP2, OCIAD1, TRMT11, ATP8B2, TLNRD1, AGAP1, CCND2, ZFPM1, DRAM1, ZBTB18, SH3BGRL2, MIGA2, PLAGL1, ASB8, FAM76B, TRAPPC9, RYBP, HMGXB4, TLCD4-RWDD3, ATP2A3, WDR27, FBXO38, KANSL1, MYCBP2, VCL, RNGTT, EIF5, RPS15A, MARCHF8, GPD1L, RAI14, USP7, NCOA3, RFPL4B, LCLAT1, MTA3, PNRC1, ZNF213, B4GALNT4, ERICH1, HMGA1, TRIB2, PARN, POP1, DNMT3A, FHL2, CFAP161, CCT4, CAPZA2, FAM13B, ZNF644, ARL8A, PARP16, PPP1R14C, ELL2, FZD1, ABCD3, KIF2A, TET3, SGMS1, TLE5, RPP38, CDC42EP3, PIM1, TOP1, PRPSAP1, MAT2B, ZNF830, SOCS1, AGPAT2, MRPS6, DHTKD1, SYDE2, AGA, ELOVL5, APC, RRAGC, ZCCHC2, HERC2, MIB1, BCORL1, DLG1, KCNG1, TMEM185B, CSF1, TPTE, TMEM62, TRIB1, CDC5L, BICD1, CTH, CA8, PDCD6IP, MAGI1, TRIM52, NBPF3, METTL14, CNEP1R1, TOP3B, MARK3, CYRIB, NEBL, CREB1, STK11, CSNK1A1, GIN1, ALDH4A1, RNPC3, HEATR6, CXCL8, ZNF770, SMIM13, PTPDC1, ZNF33B, PCTP, FOXA2, DDIT4, MGST1, ZFAND3, NOCT, CYRIA, PSAT1, LCP2, JADE1, PHLDB1, GPR85, LEMD2, BNIP3, TOMM20, TBL1XR1, TSPAN14, LCORL, DCK, SUCLG1, ANKMY1, SLC15A4, ZNF839, ATP6V1B2, RPS24, CD33, EREG, KLHL42, RAB31, ETV4, PLEKHO2, CUL1, AGPAT3, ABCC1, RIPK1, CTDSP2, SLC38A2, ACSL3, ALG13, GRAMD4, TGDS, MSX1, SLC25A13, MACROH2A1, YTHDC1, CLDN12, EML4, ZNF639, CD69, FCGR2A, BUB1, RBM45, SLC9A8, CASTOR1, OTUD1, FOS, SNRNP48, IKBKB, YWHAZ, MEMO1, SNX10, DDX3X, ZNF189, ADORA2B, CENPN, H2BC12, CDC42, SACK1G, KIZ, ARHGAP12, ARRDC4, TRIM27, ACO1, DCTD, ZFP36L2, ABI2, PHAX, USP6NL, NEMF, CLIC4, NUDCD1, HTR1F, TAF13, ATOX1, AGFG1, ESD, UGGT1, TPGS1, THEM4, CTNNB1, DEPDC1B, IL6ST, GLUL, LMNB1, CERS4, CREB3L1, RPL22L1, CDCA4, HS1BP3, LSM14A, GPCPD1, AP5M1, FBXO48, CRYBG2, COMMD7, CITED4, U2SURP, ALDH1A2, USP48, ALG10, PDCD2, MED6, YBX3, ANAPC1, EZR, SYF2, KLHDC4, IKZF1, SLC25A4, TRNP1, HLX, NFIA, ELAVL1, WSCD2, CLN8, SPATS2L, GOLGA7, TMEM74B, TBC1D23, SFSWAP, ASPH, ZNF248, SLC30A1, MYC, MAP2K4, KRAS, ZNF292, BCAT1, TSLIG3B, HAPSTR1, MATR3, HECTD1, PIP4K2A, TMEM86A, FAN1, BRD7, C11orf71, C6orf62, SPIDR, LENG8, APBA2, TTC1, WAPL, SCCPDH, ARHGEF19, VWA5A, SEMA4B, CDIN1, NCOR2, PYROXD2, MRPL39, CHD6, KHDC1, OXCT1, PDGFA, JARID2, CALB1, TMEM144, SETMAR, JRKL, RNF182, SLC6A6, HROB, BAGE5, CSTF2, CDYL, LRRC4B, WDFY2, AQP10, CCDC34, MAPK1IP1L, ABHD13, KLF10, ST20-MTHFS, COXFA4, INSIG1, PRR14, TET2, OXA1L, DNAJC12, RPS10-NUDT3, BCL6, CHST2, GATAD1, RNF168, SCMH1, HSPA8, ELF2, THUMPD1, RGS2, PHLDA1, SERGEF, CST3, SLC35B4, CALM2, ZNF91, EIF3H, MAP3K4, FSCN1, SACS, PRELID2, ABHD17A, ACSL4, APOL6, GCC2, BICRA, RC3H1, AKR1C1, PARD6B, RASA1, AAAS, MRPL33, ERGIC1, PDIA4, TRIQK, AGO4, ICA1, POGK, RAB11A, CACUL1, CTR9, PPP2CA, TCP11L2, CCDC88C, KDM8, FZD4, ZBTB40, LARP1, RSPH3, ADAMTS3, RRM1, TREML2, HEY1, RUNX1, SRGAP2B, UVRAG, PITRM1, BCR, FZD5, TBCK, COX7C, TMEM182, CRLS1, ZBTB21, RRP12, SLC4A1, SOCS6, SPIN1, MLKL, LSM3, ID1, HEPH, ABHD2, ZFYVE27, NMI, CDC7, FADD, KIF13A, HJV, CLPX, ZC3HAV1, KCMF1, DDR1, ABT1, CIP2A, CCDC50, LEO1, PTPRJ, PELI3, EPCAM, GPR180, SGO1, SERHL2, ST7L, ZNF251, C11orf58, GPHRA, PPP5C, ARRDC3, FAHD2A, ZFP92, NANOS3, NAP1L1, SMPD4, ETV3, SFMBT2, METTL13, SHB, BBS12, SEC61B, NDEL1, CD164, RBMX2, CD2AP, GLB1L2, TSC22D2, JUN, CNDP2, DAG1, FICD, NPTN, MAP3K7, OTUD3, MED10, PTAR1, ZNF337, RHD, MKI67, SOS1, GNA12, MKRN1, EYA3, HSPH1, MAPK3, MYH9, MRPL48, CDKN2AIP, LENG9, SMARCAD1, MZT1, JAK2, LAS1L, MDH2, SLC19A1, MYO1F, GET1, GSN, NUP35, CFH, ST3GAL5, EBAG9, REEP3, TYMS, GOLGA5, TFAP4, ULK1, ATXN7L3B, MFGE8, MRPL32, EEF2K, CREB3L2, FRG1, ARL4A, CAB39, MYO1D, NFE2L3, PPARGC1B, DIS3, SLC22A23, FGF13, FBXO27, TRAK1, RNF138, CENPE, SERPINB9, HPF1, FAM168B, UBE2I, TM9SF2, POGZ, MTRR, TEX264, SNN, MAP3K8, MRPL36, HHEX, NUP153, CCDC138, HPCAL1, PFKP, LRIG2, RHOH, ATF7IP, STARD3, MAP2K2, MAST3, NEDD4L, PRKAB2, PPP1R12A, SEC11A, BRWD3, YWHAQ, IER3, MTRES1, KLF9, IPO7, U2AF1, CMC1, MTF2, SSBP2, CCDC88A, GGA1, HBS1L, USP47, GTF2H5, ATP1A1, AP1S2, IQGAP2, MKRN3, CREG1, TMSB4X, ZNF343, CEP170B, FAM3C, MRPS22, MOB2, CD83, TIGD2, AUH, SEMA6B, COX10, RAN, FOSB, METTL22, PLAU, TMEM65, BTNL9, MARVELD2, ZNF629, G2E3, MAPK6, IRF2BPL, ZC3H15, NDUFV2, ATF7IP2, HUS1, IRF2, SLC39A13, CNOT2, DHX15, CKAP2L, ARL8B, ZBTB2, PTS, ARAP3, LINGO1, GLCCI1, TNFSF9, NMT2, SCG3, AGFG2, TP53BP2, TMEM242, SDHC, BNIP3L, EPHB4, WEE1, JAGN1, ITPRID2, NDUFA9, PMAIP1, H2BC18, ZNF596, TENT5A, ZNF496, SOCS3, HSD17B4, TCAF1, ZNF638, RPL39L, RAB11FIP2, XIAP, POP5, CXXC5, CPD, MSL2, IMPA2, RBX1, ZNF354B, TENT2, CHD7, KLF3, SCIN, GTF3A, UQCRFS1, PIK3CG, NCOA7, P2RY1, ZNF311, SLC25A37, C12orf76, ARHGAP5, CDC73, ETNK1, ARFGEF1, PTP4A1, ZMYND8, EPAS1, SLC9A6, ZW10, PRRC1, PTP4A2, TBC1D5, LAT, CMIP, GCFC2, MORF4L1, DMAC1, SIK1, CXXC1, ZNF335, RNF19B, STEAP3, XPR1, SRPK2, DMXL2, EDARADD, DDX6, ADGRL1, FASTKD4, TLE3, FAM89A, HINT1, BTN3A2, LPIN2, ALDH1B1, SPRY2, EEFSEC, NFATC2, UTP23, HEPACAM2, KAZN, LBH, SLC29A2, CENPI, EIPR1, MOSPD1, TUBE1, HNRNPA3, FAM110A, RANBP6, KDM4A, TMEM164, UBE2V2, NR4A2, TNKS2, TAB3, USP40, RPS6KC1, NNT, FNDC3A, KIF13B, DSC2, SLC1A4, CSNK1G3, LPIN1, CTSC, KCNK1, NOAZFP, B2M, USP10, KIF21A, BLTP1, SLCO1A2, ZNF622, MTO1, PIK3R3, ERMP1, DEGS2, RCN2, TNRC6C, MMD, PCED1B, MOCS1, LAMP2, PPP2R2A, FLNB, SPRY4, ZNRF3, JDP2, NEK7, DNAJB6, MTPN, PDZD8, ZFP64, DRC8, ZNF395, FARS2, HMGCS1, ERO1B, TBC1D22A, CTCFL, NENF, DIPK1B, TIPARP, SLC2A8, SLC2A3, ARFGEF2, MGAT5, ADAMTS14, AACS, FAM78A, CCDC91, SEC63, BEND7, KIF5B, ZC3H12C, CCDC59, CSRP1, WDR26, THAP12, TANGO6, RESF1, ZEB2, CGGBP1, INTS13, SIRT4, ARHGEF10, ISOC2, DTNBP1, PEDS1-UBE2V1, USP12, ZNF572, MEX3B, LCMT1, MAP1B, MSN, STIM2, PURB, UBE2Q2, INCENP, TAF1B, CCND1, POLR2J, DDI2, SMIM20, ADTRP, SHLD1, SNAI1, EPHB6, TMEM158, OXNAD1, TOM1L1, DUSP10, LLPH, GTF3C5, IL1R1, EDEM1, DEPP1, RIPK2, TCAIM, CHKA, WASF2, NUP210, ACTR5, COMMD3-BMI1, SNX9, PEX5, CMAS, LMO4, S100A11, ST8SIA6, KDM6A, RUFY1, PEX11G, BAHCC1, LIPT2, MCAT, MAN2A1, ABHD10, PICK1, KDM4C, RFC4, ARID1B, SFXN1, HNRNPLL, WDFY1, ERGIC2, RAB6A, FBXO28, TTC7B, PLEKHA5, CEP162, SLC36A4, SMAD5, SP1, SESN3, AZIN1, PDLIM1, VTA1, RTN4, FAM135A, TTI2, THOC2, IDH2, SNRNP200, C21orf91, FBXO8, GALNT5, ABHD5, SERTAD2, PYCR2, ZNF675, CXCL2, SKA1, DUSP3, DHRS7B, RBMX, MRTFA, FNDC3B, ZNF169, DCHS2, GNA13, SLC25A38, BCOR, PIAS1, WWP1, MITF, SDSL, NEMP2, PLEKHM1, MECP2, BAMBI, UBR5, CAV2, BCL3, JADE2, RIOX2, KRABD3, NARS1, CAVIN2, THAP2, CD55, HNRNPR, EEIG2, KIFC1, XPA, BBX, FBXL14, YES1, HNRNPF, SETD6, NCOA1, LAPTM5, ZNF641, GPD2, ADAM10, TMX4, YWHAG, NPM1, BPNT2, CPT2, UBE2E3, KANSL2, CROCC, RNF38, PTCD2, ZNF175, EXOC6, VPS13C

Column: 12864_2018_5016_MOESM1_ESM.xlsx-Table-S1b_enhancers_in_GM12878-associated_gene-50kb
Genes (579): TCF3, GPCPD1, NANS, TAB2, IRF8, AGPAT2, SH3BP5, PSMC4, IFRD1, RGS9, CREB1, TNFSF11, ANKRD30BL, TANK, KLHL2, CSNK2A2, YEATS4, PRMT6, MGAT4A, THEM4, SYK, PUM2, VRK2, CREB3L1, STRBP, PIK3C3, TP63, NCOA3, QTMAN, TIPRL, PMAIP1, PPCS, SEMA4D, BICRA, CYBB, ATP1B1, ATP6AP2, CERS4, SAV1, PPP2R2A, NINJ2, WIPI2, GTF2I, IKZF2, PPP1CC, TMED10, ETV3, ZNF724, ARL4C, TMCC3, PIK3AP1, LPCAT1, HEY1, DUSP4, FAM3C, ZFAND3, NUB1, TNFRSF13B, SIAH1, ACSL4, IGF1, PRRC2B, SFMBT2, GRAP, RBBP7, PRPS1, AGFG1, SPARC, YWHAQ, ANXA11, SOCS1, PSEN2, PWWP2A, ANKRD10, CACNA1E, RC3H1, USP15, GNA12, MORF4L1, APOL6, KLHL29, CLN8, METAP2, B4GALT1, PIK3R3, ETS1, IRF2BPL, USP22, EPC1, SC5D, CPOX, IRF2, RPF1, POGZ, FBXO48, CD2AP, MYH9, TESPA1, SEMA4B, FCHSD2, MED13, LBH, ARID5A, FBXO33, PICALM, IFNGR1, SLC2A5, KIAA0930, ADCY7, ACSF3, PSD4, CLNK, PARP16, GSAP, ELOVL5, PDCD1, ZNF254, PSTPIP1, USP3, GPR174, SEPTIN9, BCAS4, GRAPL, IL12A, SKIC8, DIPK1A, ATF3, RNF38, RNPC3, MED13L, KCNK1, DDI2, MAP2K3, RNF24, ZNF141, CYBRD1, TRERF1, WNK1, ELF2, SLC2A3, TCEAL9, TRAF3, HNRNPF, RAI1, ZRANB1, ATG101, NLRP2, TMEM131, SLC38A10, AP1S2, SKAP1, LRP8, MRTFA, HUWE1, CDC27, AMN1, TNFAIP3, EIF1, PLAUR, PSAP, PREX1, SUB1, MATR3, BHLHE40, KLHDC4, ISLR2, JPH4, ARHGEF18, GBE1, PUM3, PLLP, ADRB1, PIK3CB, TCL1A, TBC1D5, LSM14A, PTPN1, MTDH, ZNF518B, RFC3, NUDT9, COPS8, ZNF709, CLMN, SLC4A7, PDGFB, AEBP2, CLIC4, RHEX, DHRS7B, EXOC2, PFKP, FSCN1, RIPK2, GLCCI1, RCBTB2, CEP85L, IGF2R, SLC19A1, TPP2, MSL3, CAPG, PBDC1, DHRSX, CTNNA1, SLC30A5, CD83, CD82, C5orf15, GK, CRYGS, RBMX, MAP3K8, BBS4, GALNT1, KLF9, FLNB, CBFA2T3, TOMM20, EIF5, EGLN3, SEC24D, BTBD1, NEDD9, RHOT1, SLC1A1, TEX2, NFAM1, KCTD7, GPR132, EZR, WSB1, TRIM6-TRIM34, HLA-DRA, BCKDHB, IFNAR2, NEK6, CD180, ZNF184, SKA1, DDX6, SMIM15, ARAP2, CSF1, BATF, TGDS, HSD17B12, SEMA6A, GTF2F2, ZNF217, CHST2, BLTP1, EBF1, NFAT5, HERC1, ZCCHC2, RHOH, CYTIP, PLCL2, LAMP2, KDM4C, FOS, ZMYND8, SOCS3, SSR3, BCOR, APOBEC3A, ZNF395, ZC3HAV1, NFE2L3, RAB10, METTL2B, SPTLC2, SERTAD2, EDN1, BUB1, CD44, CCR1, ME2, ZNF875, RCSD1, LYN, LRRC32, AKTIP, PPP4R1, GRAMD1B, STK38L, LBR, RMI2, RGCC, ECHDC3, SSBP2, LCP1, MAP3K9, EEIG1, PSIP1, TNFRSF19, PRMT2IP, MGST3, ZFP36L1, HBS1L, SMNDC1, AZIN1, AKAP13, IRF4, CCNE1, ARHGEF5, EML4, LMNB1, PLCXD1, CRYL1, ST6GAL1, SPRY1, TMEM170B, UTP11, GTF3C5, WEE1, MPHOSPH8, MANBAL, MPPE1, CARD11, RBM47, PPM1K, ZNF678, YY1, SORL1, DUSP22, SHB, ABR, EVI5L, GTPBP4, LRBA, CLIC6, AK2, TOP1, TARS3, ZC3H12C, ZNF343, U2AF1, HDHD5, NRROS, PCNX1, BCORL1, SH3RF1, IL1B, RNASE6, COQ2, ITPKB, SLC30A1, MGLL, ZNF629, UBR2, KCNA3, SPN, GRAMD4, LARP4B, PLCG2, NIN, RIPOR2, SDE2, PRAG1, SOX4, DNMBP, BCL2A1, CCNG2, AP3M2, MYO18A, KLF6, BLM, THOC2, SIK1, CCR6, RMDN2, LRIG2, GPAM, IL10RA, PIK3C2A, SRGN, AACS, FOXJ2, CCND2, PIK3R5, PRR18, RNASET2, DNAJA2, ZFAT, TRIO, WDFY4, PLEKHF2, SIRPA, CTTNBP2NL, FOXC1, TFB1M, PCGF5, TRIM27, RHBDD2, AGPAT3, TFRC, SIRT1, SP4, GOLGA8B, PLXNA1, BLNK, VASH2, EEF2K, DOCK7, GPD2, ASL, GSE1, RGS1, KYNU, ARHGAP25, ZNF200, MYCBP2, QSOX2, EED, JADE2, CDKN1A, ANKRD9, SLC38A2, LPIN2, TMEM106A, LRRFIP1, RAB14, CROCC, PTPRC, SUV39H1, CD200, GRHPR, TREX2, NDUFV2, UBXN7, ODF1, GLDC, ERAP1, BSDC1, GLRX, ARHGAP18, RIC1, RHOBTB2, RNF19B, EPN2, GNG2, PDE7A, OSGIN2, DAPK1, CHD7, SLC39A10, CYP1B1, IER3, MYC, EEA1, RHOB, UQCRC2, BCL3, SLC9A8, ZNF485, HLA-DQB1, CALCOCO1, PTMA, AP4E1, HERPUD2, EPS15, MRPS18A, FRRS1, TOP3B, MKS1, ARF6, UBE2G1, PTP4A2, MTF2, SAXO6, STC2, CEACAM21, H2BC12, DMXL1, SGPP1, DENND3, IKZF1, RUFY1, STRIP1, MCM3, TARBP1, CTDP1, NTMT1, TAF4B, C12orf43, HNRNPA3, PAG1, NSD1, AP2S1, RPL39L, MMD, INCENP, RNASEH2B, ZFPM1, DUSP10, FOXP4, ECPAS, CD1D, SHCBP1, CLIP4, KCNMB2, IKBKB, CCDC167, MRPS6, RDX, HDDC2, KIF2A, DNAJB6, TXNIP, SYPL1, CNTRL, SCAMP1, DUSP1, KCNA1, RALGAPA2, BMP2K, PIP4K2A, UBE2E1, LEMD3, NME8, ITGB1, INPP5F, ATL2, MYB, MACC1, ITCH, RALBP1, ZNF213, KDM2A, MRPL58, SYNPO, CCR7, KIAA0040, S100A11, TMSB10, NUP210, ERAP2, CR2, CAMK1D, NFKBIA, MED7, BCAR3, TMSB4X, TMX1, STK24, ZNF713, AKT3, HSPA9, PKDCC, PRKCB, SLC12A7, IER5, ARID1A, VPS37C, FAM174B, TCF7, P2RY10, B4GALT5, CTSB, PARK7, AAK1, JAK2, AP1B1, UBE2E2, TAGAP, XTBD1, CAB39, GARNL3, RREB1, DDX3X, BTLA, TARDBP, TSC22D2, UBE2I, CCNL1, H3-3A, ROCK2
